Paper: PMC10786872
Source: Rummagene, which extracts columns of genes from supplementary tables. Genes are given as human symbols even where the study used another organism, and not in the table's order.

Column: 41598_2024_Article_51564.nxml--MCC
Caption: 6 hub genes identified by the most algorithms were obtained: ITGAM, PTPRC, TLR4, TYROBP, ITGB**2**  Top 10 hub genes identified by 11 algorithmsCD4PTPRCPLEKTLR4TYROBPITGB2TFRCITGAMCSF1RRAC2
Genes (10): CCR1, FCGR3A, ITGAM, FCGR2B, PTPRC, SPI1, CYBB, TLR4, CSF1R, TYROBP

Column: 41598_2024_Article_51564.nxml--DMNC
Caption: 6 hub genes identified by the most algorithms were obtained: ITGAM, PTPRC, TLR4, TYROBP, ITGB**2**  Top 10 hub genes identified by 11 algorithmsCD4PTPRCPLEKTLR4TYROBPITGB2TFRCITGAMCSF1RRAC2
Genes (10): CCL4, C3AR1, HLA-DOA, MRC1, CCR1, LY86, HLA-DMA, HLA-DMB, MPEG1, FOLR2

Column: 41598_2024_Article_51564.nxml--MNC; 41598_2024_Article_51564.nxml--Degree; 41598_2024_Article_51564.nxml--Closeness; 41598_2024_Article_51564.nxml--Radiality
Caption: 6 hub genes identified by the most algorithms were obtained: ITGAM, PTPRC, TLR4, TYROBP, ITGB**2**  Top 10 hub genes identified by 11 algorithmsCD4PTPRCPLEKTLR4TYROBPITGB2TFRCITGAMCSF1RRAC2
Genes (10): PTPRC, ITGAM, ITGB2, TYROBP, TLR4, SPI1, CD4, CSF1R, CD86, PLEK

Column: 41598_2024_Article_51564.nxml--EPC
Caption: 6 hub genes identified by the most algorithms were obtained: ITGAM, PTPRC, TLR4, TYROBP, ITGB**2**  Top 10 hub genes identified by 11 algorithmsCD4PTPRCPLEKTLR4TYROBPITGB2TFRCITGAMCSF1RRAC2
Genes (10): TLR4, CSF1R, SPI1, CD4, FCGR3A, TYROBP, ITGB2, CD86, ITGAM, PTPRC

Column: 41598_2024_Article_51564.nxml--BottleNeck
Caption: 6 hub genes identified by the most algorithms were obtained: ITGAM, PTPRC, TLR4, TYROBP, ITGB**2**  Top 10 hub genes identified by 11 algorithmsCD4PTPRCPLEKTLR4TYROBPITGB2TFRCITGAMCSF1RRAC2
Genes (10): CEBPB, TLR7, TYROBP, PLEK, HEXB, ITGB2, ITGAM, TLR4, TFRC, PTPRC

Column: 41598_2024_Article_51564.nxml--EcCentricity
Caption: 6 hub genes identified by the most algorithms were obtained: ITGAM, PTPRC, TLR4, TYROBP, ITGB**2**  Top 10 hub genes identified by 11 algorithmsCD4PTPRCPLEKTLR4TYROBPITGB2TFRCITGAMCSF1RRAC2
Genes (10): RAC2, NRAS, ITGAM, DMXL2, MAPK13, PLA2G15, CTSB, P4HB, MARCO, CD86

Column: 41598_2024_Article_51564.nxml--Betweenness
Caption: 6 hub genes identified by the most algorithms were obtained: ITGAM, PTPRC, TLR4, TYROBP, ITGB**2**  Top 10 hub genes identified by 11 algorithmsCD4PTPRCPLEKTLR4TYROBPITGB2TFRCITGAMCSF1RRAC2
Genes (10): PLEK, PTPRC, APOE, CD4, ITGB2, RAC2, TFRC, TYROBP, TLR4, CTSD

Column: 41598_2024_Article_51564.nxml--Stress
Caption: 6 hub genes identified by the most algorithms were obtained: ITGAM, PTPRC, TLR4, TYROBP, ITGB**2**  Top 10 hub genes identified by 11 algorithmsCD4PTPRCPLEKTLR4TYROBPITGB2TFRCITGAMCSF1RRAC2
Genes (10): RAC2, ITGB2, TFRC, ITGAM, CSF1R, TLR4, TYROBP, PTPRC, CD4, PLEK
